Paper: PMC9123520
Source: Rummagene, which extracts columns of genes from supplementary tables. Genes are given as human symbols even where the study used another organism, and not in the table's order.

Column: iovs-63-5-16_s004.xlsx-meta_p0_05_rAMP0_1-Unnamed_8
Caption: genes were cyclically expressed within the standard range of a circadian period (Fig. 3A; **Supplementary Table S3**)  Supplement 4
Genes (254): A1BG, ACER3, ACTR3C, ADAM12, ADAMTS4, ADCY7, AFG2B, AHNAK, AKAP7, AKR1C1, AKR1C3, AKTIP, ALDH1A3, ALDH1L1, ALDH3A2, ALDH4A1, ANKRD23, AOC2, APELA, ARHGAP40, ATAT1, BCL2L1, BDKRB2, BHLHE40, BHLHE41, BMAL1, BOP1, BORA, BSPRY, C12orf60, C22orf15, C2orf72, CARMIL1, CASP1, CAVIN3, CCDC85B, CCNJ, CCNJL, CD177, CDC7, CDIN1, CDIP1, CDK17, CEP15, CEP76, CERK, CES4A, CFAP119, CHN1, CHRNA5, CHST1, CHST2, CHST3, CIART, COL5A3, CPAP, CRISPLD2, CRY1, CRY2, CSKMT, CTHRC1, CXCR4, CYS1, DBP, DDX60L, DEPTOR, DNAH17, DUSP1, EBF4, EDN3, EEF1AKMT4, EEPD1, EIF3C, ELOVL5, ETNPPL, ETV4, EVA1C, F2RL1, F8, FAAH, FAM117B, FLRT3, FOSL2, FRMD6, GBP3, GBP6, GDF15, GHR, GLCE, GLP1R, GLYATL1, GNB5, H3-7, HABP2, HAGHL, HIF1A, HLF, HMBOX1, HMGN5, HSPB6, IFITM1, IFNLR1, IFRD2, IL6R, INAFM1, INTS7, KDM6B, KDR, KLF12, KLF5, KLHDC8B, KLRG1, LASP1, LDHD, LIF, LMCD1, LONRF3, LOXL4, LRRC8B, LY75, LYSMD4, MAFF, MAML1, MAP1LC3C, MAP3K14, MAPK12, MAST4, MED30, MICALL2, MPP3, MT1X, MT2A, MTARC2, MTERF2, MTHFD1L, MTSS2, MX1, MYO1E, NCK2, NEMP1, NFIL3, NIBAN1, NNMT, NPAS2, NR1D1, NR1D2, NRG2, NXN, PCDHB6, PDK4, PDLIM1, PER1, PER2, PER3, PIGA, PIK3IP1, PIM1, PITPNC1, PLCB1, PLEKHS1, PM20D2, POLN, PPCDC, PRKAG2, PRPH2, PSMC3IP, PSTPIP2, PTK2B, RAB2B, RAC3, RAD9A, RANBP3L, RASGRP1, RASSF2, RBFOX1, RELT, RETREG1, RFXAP, RGS7BP, RGS9BP, RHOV, RIPOR2, RMND1, RNF144B, ROGDI, RPRML, RUBCNL, SARDH, SAYSD1, SDSL, SEMA7A, SERPINB5, SERTAD1, SFR1, SLC25A10, SLC27A5, SLC37A1, SLC49A3, SLC6A16, SMN1, SNCA, SOWAHB, SOX12, SPAG5, SPHK2, ST3GAL5, STK35, STK38L, SYNJ2, TAP1, TEF, TENT5C, TGFA, THBD, TLR1, TMEM160, TMEM184C, TMEM200B, TMEM253, TMEM265, TMEM38A, TMEM42, TMEM70, TMEM88, TMIE, TMTC2, TRIB2, TRIM22, TRMT61B, TSC22D3, TSPAN14, UACA, UEVLD, UQCC6, USP31, VAT1L, ZBTB7B, ZCWPW1, ZCWPW2, ZFAND4, ZFP36L2, ZFTA, ZGLP1, ZNF214, ZNF239, ZNF396, ZNF491, ZNF573, ZNF624, ZNF775, ZNF787, ZNF92, ZSCAN22, ZSWIM9
